Gene lists read by software from the paper's tables and supplementary files (Rummagene). Names were converted to human gene symbols, whatever the organism studied; row order is not kept.

Genes (6): GABRB3 GABRD GABRA2 GABRB2 GABRG2 GABRA1
Column: EPI-63-2519-s001.xlsx-Recurrent_mutations-Unnamed_8
Caption: reported in the literature (n = 402), depending on the location of variants (Table **S1**)  Table S1  Click here for additional data file

Paper: PMC9804453
